Paper: PMC12702127
Source: Rummagene, which extracts columns of genes from supplementary tables. Genes are given as human symbols even where the study used another organism, and not in the table's order.

Column: ijmsv23p0253s3.xlsx-Sheet1-DEG
Genes (59): ADAMDEC1 ADM ANKRD22 ARL4C ATF5 AZI2 BCL2A1 BRI3 CCL2 CCL8 CEBPD CLEC4E COXFA4L3 CSF1R CTSL EPSTI1 FCGR1A FN1 GBP1 IFI16 IFI27 IFI6 IFIH1 IFIT1 IFIT3 IFITM2 IFITM3 IL7R ISG15 ISG20 ITGB2 LPAR6 MNDA MT2A MX1 MX2 NCF2 NMI NT5C3A NUB1 NUPR1 OAS1 OLR1 PDE4B PLSCR1 PNRC1 PSMB9 RALA RNASE1 RPS27L RSAD2 SAMSN1 SNX10 SPP1 SRGN TPM4 UPP1 XAF1 ZFAND5

Column: ijmsv23p0253s4.xlsx-Sheet1-DEG
Genes (47): A2M ACTG1 AZGP1 C12orf60 CD9 CFD CPM CTSD DST EGR1 FCGR2A FCGR3A FOLR2 GGTA1 GPNMB HEBP2 HLA-DPB1 HLA-DQA1 HLA-DRB1 HLA-DRB5 HSPA1A HSPA8 IER2 IFI30 IGF1 IGSF6 JUN JUNB LGMN LIPA MGLL MGP MIEN1 MRC1 MT-CO3 MT-CYB MT-ND1 MYADM PDK4 PSAP RARRES1 RPS5 SCGB2A2 SELENOP SLC40A1 SOX4 UBB
